Paper: PMC12311444
Source: Rummagene, which extracts columns of genes from supplementary tables. Genes are given as human symbols even where the study used another organism, and not in the table's order.

Column: main.nxml-Table_1-Gene_name
Genes (40): APAF1 BCL2 BID CAND2 CASP10 CASP3 CASP8 CASP9 CFLAR COL1A2 COL9A1 FLNB FOXN3 HOXA9 HOXC11 HOXC12 HOXC13 HOXD10 HOXD12 HOXD13 MMP7 MTHFR MYBPC1 MYH3 MYH8 NAT1 NAT2 NCOR2 PITX1 SORCS1 SOX9 TBX3 TBX4 TNNC2 TNNI2 TNNT3 TPM1 TPM2 ZC4H2 ZNF664

Column: main.nxml-Table_2-Genes_identified
Genes (18): AARS1 CHST14 CHST3 COG4 COL3A1 DSE EIF4A3 FLNB MYH3 MYMK NDRG1 PEX26 PIEZO2 RBM20 SKI SLC26A2 TGDS WNT7A
